Paper: PMC5955399 (part 1 of 3)
Gene lists read by software from the paper's tables and supplementary files (Rummagene). Names were converted to human gene symbols, whatever the organism studied; row order is not kept.

Column: oncotarget-09-23274-s006.xlsx-cluster_0_up-chromatin_organisation_pathway_p_3_3E-9
Caption: Figure 4Bii on which pathway and transcription factor binding site analysis was also performed (**Supplementary Figure 5D**)
Genes (30): EPC1 KMT2A KDM1A ASH1L SUZ12 BRWD1 KMT5B REST PHF8 KMT2C KDM3A SMARCA4 SMARCC1 KDM5B MSL1 EZH2 H4C3 CREBBP MORF4L2 CHD4 ZZZ3 SMARCE1 ATF7IP GATAD2A BRD8 CHD3 SETD2 MORF4L1 PBRM1 TBL1XR1

Column: oncotarget-09-23274-s006.xlsx-cluster_0_up-LEF1_transcription_factor_binding_site_p_1_0E-6
Caption: Figure 4Bii on which pathway and transcription factor binding site analysis was also performed (**Supplementary Figure 5D**)
Genes (80): HNRNPM TES SMARCAD1 EZH2 SYNCRIP PNN UBTF EEF1A1 MARCKS DNAJA1 HSPH1 KMT2C UBE2K TEAD1 DHX9 CALD1 MAP4K5 RERE SFPQ MORF4L2 BTN2A1 SMARCC1 EIF4G1 DNAJC7 AKAP9 ERBIN AKAP11 ANP32A XRN2 SMARCA4 MXI1 SPAG9 IGF2R ARHGAP12 ELK3 JMJD1C REST RHOBTB3 RBM5 PPP1R12A PBRM1 MAP1B USP34 DDX42 PDCD4 RBM6 TIA1 NR2F2 DLG3 PTMS UBE2H HECTD1 HNRNPR BRD8 EPC1 SMARCA1 TLK2 MAP4K4 SMARCE1 TOP1 ILF3 RB1CC1 CCNG2 PTPN1 KDM3A NIN ANGPT1 PTPN12 ATRX GOLM1 CHD2 TXNRD1 SVIL BNIP3 ANKRD12 KTN1 DHX40 SF3B1 TPM3 ADSS2

Column: oncotarget-09-23274-s006.xlsx-cluster_0_up-NGF-TRKA_signalling_pubmed_p_6_8E-133
Caption: Figure 4Bii on which pathway and transcription factor binding site analysis was also performed (**Supplementary Figure 5D**)
Genes (177): CLINT1 PCM1 FXR1 HSPH1 ALCAM SART3 CDC5L PDIA3 SFPQ IMPA1 ZC3H11A PAPOLA RHOBTB3 TLK2 NARS1 CCDC47 MAP1B DYNC1LI2 KDM1A GOLIM4 EIF5B CSNK1A1 EIF3A CCAR1 DDX42 RBM28 CPSF2 JAK1 RO60 SYNCRIP UBE3A STAG2 XRN2 SKIC3 SREK1 RABGAP1 GNL3 DDX55 RPAP3 MARCKS RBM26 GNL1 SBNO1 CEP170 ROCK1 KTN1 TXNRD1 ACIN1 VPS26A CHD4 GSPT1 SEC31A AP3B1 SRSF5 CAMSAP2 DHX38 HUWE1 SMARCA5 IPO7 FTSJ3 PGRMC2 LIMCH1 IK MAP4K5 GTPBP4 MARK3 PHF6 SLK MFAP1 SMARCA4 PNN DDX24 DDX6 LEO1 WBP11 DHX40 SRP72 AKAP8L LTN1 ATXN2 SUPT16H HNRNPM SMARCC1 DHX16 EXOC5 CSDE1 EIF4G1 PPFIA1 DNAJA1 HDAC6 NUCLEOLIN TAX1BP1 TPM3 MIA3 SOS2 RBM25 PRP4K U2SURP STRN3 WAPL DHX9 UBAP2 NASP NRDC OSBPL9 ABCF1 ILF3 HNRNPUL2 TOP1 DIS3 DNAJC7 PRKDC HP1BP3 PALLD PTPN12 NDUFS1 PAK2 TSR1 USP14 SPTLC2 CTTNBP2NL UBTF SMARCA1 SMC3 CDC42BPA ROCK2 HNRNPR HTATSF1 SMCHD1 ZKSCAN1 ANP32A RARS1 HSP90AB1 TPR TPM4 CANX MAP4K4 PPP1R12A PDCD4 PPP4R3A SPAG9 MATR3 SF3B1 TLN1 SUPT5H PRRC2C GTF2F1 CALD1 LUC7L3 DHX36 ITGB1 LARS1 HNRNPU HSPD1 ARGLU1 EEF1A1 TBL1XR1 SCYL2 NAP1L4 CUL5 MAP4 YME1L1 DDX39B RAD21 TIA1 OSBPL8 NEMF ACBD3 CCT6A TAOK1 MYO1B SMARCAD1 DNM1L LARP1 MTR PDS5B PTPN11

Column: oncotarget-09-23274-s006.xlsx-cluster_1_up-Glycolysis_pathway_p_5_7E-14
Caption: Figure 4Bii on which pathway and transcription factor binding site analysis was also performed (**Supplementary Figure 5D**)
Genes (11): PFKP PGK1 TPI1 ENO2 GPI PFKL ALDOA ENO1 GAPDH PGAM1 PKM

Column: oncotarget-09-23274-s006.xlsx-cluster_1_up-HIF1_transcription_factor_binding_site_p_3_1E-3
Caption: Figure 4Bii on which pathway and transcription factor binding site analysis was also performed (**Supplementary Figure 5D**)
Genes (10): STC1 GBE1 ENO1 LDHA ERO1A SRSF6 PGK1 EED DDIT4 RNF5

Column: oncotarget-09-23274-s006.xlsx-cluster_3_up-Translation_elongation_pathway_p_3_4E-11
Caption: Figure 4Bii on which pathway and transcription factor binding site analysis was also performed (**Supplementary Figure 5D**)
Genes (16): RPL8 RPS19 RPL35 RPL32 UBA52 RPLP2 RPS21 RPL30 RPS24 RPS15 RPLP1 EEF1B2 RPL19 RPL39 RPS29 RPS2

Column: oncotarget-09-23274-s006.xlsx-cluster_3_up-AP1_transcription_factor_binding_site_p_2_5E-2
Caption: Figure 4Bii on which pathway and transcription factor binding site analysis was also performed (**Supplementary Figure 5D**)
Genes (26): CALB2 CDKN1A PHLDA2 RPL39 AGR2 ITGA2 PROCR RHOC FOSL1 EMP3 LGALS1 NME1 G0S2 LAMB3 KRT19 CAVIN1 AKR1B1 TNFRSF12A S100A10 CAVIN3 HMGA1 MMP1 STOML2 CD68 PFN1 TFPI2

Column: oncotarget-09-23274-s006.xlsx-cluster_2_down-LEF1_transcription_factor_binding_site_p_2_1E-4
Caption: Figure 4Bii on which pathway and transcription factor binding site analysis was also performed (**Supplementary Figure 5D**)
Genes (43): OGA FAM32A BNIP3 SYNCRIP EIF4G1 MARCKS ATRX DHX40 SMARCC2 STC1 NIN JMJD1C TCOF1 TPM3 MAP4K4 HMGA1 DNAJA1 PTMS H1-0 KTN1 OSGEP PPP1CB SMARCA1 KMT2C TES PPP1R12A ACTB PLOD2 DDX42 EEF1A1 TEAD1 MMP14 AKAP9 MORF4L2 UBTF TOP1 HNRNPC CCND1 BRD8 ITGA2 UBE2H BZW1 PTPN12

Column: oncotarget-09-23274-s008.xlsx-up_in_0Bv0A-Formation_of_a_pool_of_free_40S_subunits_pathway_p_2_8E-18
Caption: (p=9.3×10-3) transcription factor binding sites and NGF-TrkA signaling (p=1.1×10-77) were higher in cluster 0Ares1 (**Supplementary Figure 5F**)
Genes (19): RPL38 RPL28 RPL39 RPL24 RPS27A EIF3K RPL30 RPS12 RPS10 RPLP1 RPS28 FAU RPL32 RPL31 RPS29 RPL9 RPL27 RPS13 RPL19

Column: oncotarget-09-23274-s008.xlsx-up_in_0Bv0A-Respiratory_electron_transport_pathway_p_4_2E-11
Caption: (p=9.3×10-3) transcription factor binding sites and NGF-TrkA signaling (p=1.1×10-77) were higher in cluster 0Ares1 (**Supplementary Figure 5F**)
Genes (15): NDUFA12 NDUFAF2 COX7C COX4I1 NDUFAF3 NDUFA6 COX7B UQCRQ NDUFV3 NDUFA1 COX6C COX20 UQCRH COXFA4 NDUFB3

Column: oncotarget-09-23274-s008.xlsx-down_in_0Bv0A-S0X9_transcription_factor_binding_site_p_5_7E-3
Caption: (p=9.3×10-3) transcription factor binding sites and NGF-TrkA signaling (p=1.1×10-77) were higher in cluster 0Ares1 (**Supplementary Figure 5F**)
Genes (17): MAP4K4 KIF20B SCD TOP2A PTPN12 DHX40 HMGB1 SLIT2 G3BP2 NASP TIA1 DPYSL2 STC1 PTMA TOP1 TNPO1 MLLT6

Column: oncotarget-09-23274-s008.xlsx-down_in_0Bv0A-LEF1_transcription_factor_binding_site_p_9_2E-3
Caption: (p=9.3×10-3) transcription factor binding sites and NGF-TrkA signaling (p=1.1×10-77) were higher in cluster 0Ares1 (**Supplementary Figure 5F**)
Genes (66): PDCD4 CENPF PTMA UBTF PPP1CB EPS8 ANKRD12 TOP1 NR2F2 SMARCA1 USO1 SKIL STC1 DHX40 TIA1 PTMS SCD BBX STIM2 SMARCC1 KTN1 MAP4K4 DPYSL2 NPEPPS HECTD1 LDB2 WFDC2 TLK2 PBRM1 ARRDC3 HMGN5 CCNG2 HOOK3 RBPJ MLLT6 YWHAZ H1-0 PTPN12 SEC63 BTN2A1 PIK3R1 NSD3 BAZ1A SYNCRIP MMP14 LRP5 SLC35B1 ACTB CKAP4 GANAB HNRNPC DDX5 GOLM1 HSPH1 CHD2 AKAP9 EEF1A1 OSBPL2 ELK3 CYP1B1 TAF1 MORF4L2 HMGB1 NARF ABI1 DNAJA1

Column: oncotarget-09-23274-s008.xlsx-down_in_0Bv0A-NGF-TRKA_signalling_pubmed_p_1_1E-77
Caption: (p=9.3×10-3) transcription factor binding sites and NGF-TrkA signaling (p=1.1×10-77) were higher in cluster 0Ares1 (**Supplementary Figure 5F**)
Genes (128): GNL1 CDC42BPA EIF4B PPM1G HMGB2 DPYSL2 MAP4K4 CCDC88A HNRNPU ACTN4 HNRNPC LRRFIP1 TPR CCAR1 ROCK1 SRP72 DLGAP5 PRRC2C PAK2 PIK3CA CKAP4 RUFY1 HSPH1 SCARB2 TCERG1 PTPN12 PRPF3 SMARCC1 BRIX1 WARS1 DDX5 THOC2 ZKSCAN1 PDS5A OSBPL8 CHD4 GANAB PCM1 LUC7L3 AP3B1 PIK3R1 ALCAM SREK1 IFT81 KTN1 PBXIP1 LARS1 COPS4 MTREX SMC2 ADAR ECPAS STAU1 SMC4 CAPRIN1 HOOK3 GNB1 NUCLEOLIN RO60 MAP4 SEC63 RSRC2 ABCF1 SMARCA1 STAT1 PDCD4 WAPL APPL1 PSMC1 TARDBP CAPN2 SYNCRIP RFC1 AGL DNMT1 JAK1 ITGB1 TNPO1 VCP DHX40 YWHAZ COPS6 SUPT16H RAD21 UBXN7 ZNF207 PTCD3 DNAJA1 TLK2 USO1 NPEPPS BCLAF1 SUPT5H OGFR TOP1 NRDC TIA1 GTPBP4 PTPN11 DNAJC10 PPP1CB TMPO IPO5 RBM26 HUWE1 NAMPT FANCI PPWD1 USP47 ACSL3 LARP1 NASP OPA1 HMGB1 GOLGA3 G3BP2 UBTF KIF5B DHX16 NAP1L4 GOLIM4 EEF1A1 RBM25 ELOA UBA2 WDR6 WDR82 PDIA4

Column: oncotarget-09-23274-s003.xlsx-i_allcells_origident-gene
Caption: differential gene expression in glucose- versus fructose-cultured ITGA6-expression cells. For full gene list see **Supplementary Figure 5Av**
Genes (181): NNMT CD55 TUBA1A AKR1C1 TNFAIP2 IGFBP3 YWHAE SLIT2 TNRC6A ELK3 GNPDA1 DDX27 VCP SAT1 GMNN HIGD2A RPS12 LCN2 UBE2T COX5A TNFSF15 PFKP SYNCRIP GPBP1L1 HINT1 ATP5MK BNIP3 B4GALT1 ALKBH5 GLRX2 RBM3 EHF IFIT3 GSTO1 PGK1 RPL18A PCSK5 SERPINA1 ALDOA SLC75A1 TRAM1 STC1 EEF1E1 VIPR1 TMX4 RPL37A H1-2 TAPBP ARLN NREP OGFR DPYSL2 DBI CST1 TFAP2C ARRDC3 DUSP4 RPL10 YWHAZ COX7C TUBA1C UQCC5 PABPC3 ZNF148 RESF1 AFDN PLOD1 MIF P4HA2 CPD TPI1 SPRY1 LDB2 IFI30 RPL3 RNF213 RBM42 TRIB2 NPTN RHOBTB3 LOXL2 CFLAR FAM162A BBLN MGST3 PAM S100A4 ATP6V0E1 PTEN NDUFB1 NPC2 NRP1 CCN1 EFNA5 SLC25A37 ACTB LDHA ANGPTL4 NR2F2 ASAH1 P4HA1 NDRG1 SLC43A3 RPL19 NKTR FLOT2 NARF MMP14 SHISA2 COX8A UGCG PLOD2 PLD3 PMAIP1 SRSF9 ERO1A FLOT1 HLA-G DNAJC3 PBRM1 PDIA4 CSTB BMF TXNDC17 PPFIBP2 SOX4 GBE1 CTNNB1 COX6B1 BOLA3 STT3A BBX DDX5 MT1X TXNIP DDIT4 C6orf62 S100A13 NDUFA6 S100A6 CCNI CDA SNRPF ENO1 RRAGA SLC16A3 PPP3CA PGAM1 SERPINE2 ICAM1 COX6C HSPA1B EDARADD BNIP3L ZBTB44 AK4 SLAIN2 IFT25 BANF1 TMED2 BRD3 PLIN2 IFI27L2 KMT2A SLC25A5 MARCKS RPL30 IGFBP7 ABRACL GPI ANKRD11 CISD1 CST4 BRD4 IFITM3 ATP5MC3 TRAPPC2L NOG NFE2L1 AKR1C3 CD82

Column: oncotarget-09-23274-s003.xlsx-ii_allcells_precc_clust-Unnamed_0
Caption: differential gene expression in glucose- versus fructose-cultured ITGA6-expression cells. For full gene list see **Supplementary Figure 5Av**
Genes (1460): CHURC1 HDLBP CD44 CEP83 MARCKS SKA3 ISG15 MT2A HLA-E ABHD17B TCERG1 ARHGAP29 LUC7L3 H3-3B CBX5 UPF3A HNRNPH3 CENPF KIF20A SECISBP2L HUWE1 SLC75A1 SCPEP1 NVL ST3GAL5 BAZ1A NKAPD1 CHMP1B VIRMA SPC24 TGS1 NIN AK2 KCNN4 HLA-DPA1 ANKRD10 PTMS DHPS SPEN LAPTM4A SKA2 C3 EXOC5 CCDC124 TMEM263 TOP2A CENPW ATXN7L3B CDKN2D CST11 COX6C SF3B6 PSD3 U2AF1 ANKRD26 TAF8 RECQL GTF2A2 C8orf33 NOP56 SNRPD1 CDC5L MPC2 VAMP8 IFITM3 C12orf75 ABCF1 NPEPPS EFCAB14 PRSS23 EIF4G3 SSBP1 FNBP1L DLX2 ACOT9 RNASEH2A ARMC9 TTC17 GCC2 CTDSPL2 IMMT NEDD4L ARID4B CST3 USP8 RPS13 DSN1 PNISR ITGB3BP H2AX ARPC1B CAV1 DNAJB9 CCNY CDCP1 CLPTM1L ING2 ELOVL6 CACYBP TAX1BP1 CCDC18 CENPE GSTP1 ITGA6 CTNNAL1 UQCRQ RPS15 ZC3H13 ELK3 WDR82 SAA1 SUPT16H GOLGA8B CTSF PSMB1 PCYOX1 KMT5B PPP2R2A G3BP2 PSMA4 OIP5 HMGB3 PRP4K SFN CD74 NCOA3 NDRG1 CTCF HLA-DQB1 VEGFA CENPM PPP4R3A ATP5MK RUFY1 AP2S1 GOLGA4 RPS16 ITGA2 LRP5 CYBC1 CAVIN3 S100A4 COX6A1 AKAP13 CARHSP1 PABPC1 CLCN3 DNAJA1 LAS1L EIF4G1 PSMC4 EXOSC9 DBF4 JAK1 PSRC1 PPP1R18 ZPR1 STOML2 RTF1 KMT2E APP MARF1 E2F1 WAPL SAP30 CREBRF ATF4 BLOC1S6 SCD ATM XBP1 ZNF638 STIM2 PSMC3 GNG5 CDK2 KIF20B EIF4EBP1 NCAPG2 BNIP3 HMGB1 CCDC50 LRPAP1 DCUN1D4 EEF1A1 GABARAPL1 CAPG CAVIN1 WDR11 HLA-C POC1A MFSD2B MRPS10 LMNB2 WBP11 IDH2 DDX3X CSGALNACT2 DUSP4 HSPA5 ARLN VIPR1 KCTD3 GADD45GIP1 PSMA7 ACTL6A APEX1 PTPN11 BABAM1 SMC2 NONO NUFIP2 PTGS2 TUBB6 MRPL28 RPS21 PLAC8 FAM111A LBR PDGFC KMT2C EID1 GOLM1 AURKB PFDN6 ATP5F1B PRXL2A SET ATP6V0E1 BAZ2B TYMS RPSA KIF5B ASXL1 FBXO43 XPC ZBTB40 TMEM131 BTBD10 RPL38 SMARCD2 SWAP70 AURKAIP1 SEH1L NKTR TM2D3 POLK FAU CDC45 GNL2 STRN3 SNRPE DNMT1 LRRFIP1 PHF3 SNRPA1 PRRC2C PLIN2 PRDM2 TRAPPC1 MXI1 SLC25A6 SRSF7 REEP3 PTPRM LIG1 RTL8A CEP95 RPL39 HBP1 TROAP TMEM160 BCAP31 PIMREG PLOD2 HDGF BRWD1 ZC3H14 UBE2T SKA1 PCNA RPL8 SUPT6H GNB1 PDE4D SPATS2L RBM6 CGAS CEP55 POLR2K HNRNPR BAG6 TCHP CDV3 PPIP5K2 E2F3 BLOC1S5 SERPINA1 GPBP1L1 FTH1 ESCO1 CLTB NINJ1 OS9 HECTD1 TPM4 GPN3 BRMS1 ANKRD12 GDF15 WASHC2C DPH3 STK4 UQCRH XRCC6 MND1 CPSF2 UACA HSP90AB1 SERBP1 TSPAN6 TMED4 C4orf46 PTPN1 MAP4 DHX36 SUMO2 TNFAIP2 AKAP8L DDHD1 TAPBP STX4 SYNE2 CCNG2 PXMP2 KNL1 EPB41L2 RPS2 ANLN PPIA YPEL5 CKAP2 HEXB ZNFX1 DPY30 HELLS SGO1 SVIL PHIP RPA1 CEP350 RPL39L BLTP1 RAI14 S100A6 PKN2 CLPP BTN3A2 UCHL3 KIF2C RASD1 PLP2 MKLN1 PTBP3 ADD3 ANKIB1 CST2 UBE2D2 MFSD6 NUDT9 SH3GLB1 PODXL BDP1 TTC3 SLC12A2 VSTM2L SUPT5H VPS29 ATXN2 TLN1 POLE4 ANP32B FANCI CTTNBP2NL PA2G4 MRPL41 CST4 GLA TMOD3 RFC5 RBM5 TNFRSF12A TTK CCDC107 MSI2 PGK1 NUDT14 FBL RPL27 IK ACIN1 LMNB1 PEG10 PPP4C COX6B1 BOD1 MRPL51 NIPBL TUBA1B DYNC2I2 EBP RTRAF KIFC1 LGALS1 DNAJC10 ATP5MC1 TRA2A GALNT11 USP1 CSDE1 ARL2 EHF STX17 GNL1 SUMO3 JMJD1C GOLIM4 UBB GAS2L3 TFPI2 PTPN13 COX5A AURKA ZDHHC17 CYC1 SINHCAF DLGAP5 CSNK1A1 NNMT KIF11 C1R ANP32E ERH EP300 DHX38 PSME1 SNRPD2 PRPF3 PSMC3IP TFDP1 DNAJC7 CHD2 OGT DNTTIP2 OPA1 MIS18BP1 ZNF215 SHCBP1 TMPO LAMB2 PAXBP1 TIMCC TRIP11 CDC25C AKR1C3 HNRNPAB CCDC43 MAD2L1BP TPRKB RRBP1 PGPEP1 CITED2 ADGRF5 PARK7 TXNDC12 CAMSAP2 SLC20A1 PHAX FTL DHRS7 ZFR GIGYF1 MAGI1 CFH DCTD ITGB1 ATP5MJ MEF2A CDCA4 TMX4 BAZ1B CCDC88A CHIC2 PRR11 TUBA1C KDELR2 HTRA1 HAT1 MATR3 EFNA5 SOD3 NEK2 MYEOV ATAD2 PCLAF RAD21 HNRNPD PKM TAGLN2 SH3BGRL3 DKC1 ZZZ3 SLBP BUB3 TXNRD1 MAP4K4 CMC2 OSBPL9 CCDC82 PSMA3 RBBP8 RB1CC1 DYNLL1 ODF2L SARAF EIF2S1 RPS24 KLC1 AGL C6orf47 PTPRA RFC4 CENPK KPNA4 TMEM256 BUB1 TMEM205 PSIP1 CPAP TEX30 PTCD3 TIMM23 SAA2 MZT1 YY1 XRN2 ELK4 BIRC3 HINT2 C5orf24 MZT2A ITGA1 PABPN1 LRR1 UPP1 BRD4 NAMPT RPS5 CYB5R1 SLC16A3 RPL36AL DCK SLC25A5 TMF1 JMY CEP135 BRD8 PET100 CALD1 TXN2 HNRNPUL2 NRP1 CDC6 HCFC1R1 ELOC CANX SLC25A24 TIMELESS PALLD MIF CIAO2A ARPC5 HINT1 TUT4 FEN1 SLC5A3 NUDT15 GDI2 LGALS3BP SS18 SGCB PDCD5 SLTM TCEAL4 HSD17B11 IGIP LMO7 NIT2 NUSAP1 RPLP1 DDX6 FAABTP SSR4 SPDL1 SETX NDUFA13 CWF19L2 CCT6A TIMP1 FAM111B ATRX MTHFD1 EIF6 SMAD5 CENPI HPCAL1 ASF1B ATAD5 PLIN3 UBXN1 TPX2 HTATSF1 HSP90AA1 ZNF251 BMF PIK3R1 CCAR1 MIER1 H2AC6 FTSJ3 CHMP2A SYNJ2 DNAJC25 HMGA1 TMEM138 SMARCA4 NUDCD2 ESCO2 STK17A CLDND1 FAM107B TPGS2 EIF3M SEC63 LAGE3 LRRC75A IL6ST USO1 GOLGA3 PPFIA1 AASDHPPT USP16 ZBTB38 ODR4 MTDH COPB1 AP5M1 USP34 DDIT4 SLC17A5 TMEM258 SSB ZNF217 RIOK3 C1S RPS28 MACF1 MAD2L1 MAP4K5 DDX27 HSPH1 KPNA2 BPTF CENPU PFN1 HMGN3 SRPRA TM7SF2 PDIA3 SREK1 MCM7 YIF1A AR DTYMK FEZ2 ICAM1 CEP57 NDUFA12 UBE2Q1 ARPC5L COX17 EIF3K BARD1 HP1BP3 SFPQ PDCD4 ARFIP1 RBBP7 CERT1 SMS PTOV1 PGAM1 CDK12 HMGXB3 TMA7 TMEM63A COPS3 ARHGDIB PCM1 CUL5 CTSD PLOD1 COX8A DNAJC9 ELF2 ARGLU1 BOLA3 ANGPTL4 SUZ12 KTN1 ROCK2 MAGI3 PPP1CA IKBIP SQSTM1 CXCL11 EVI5 ITGA11 UBE2L6 GTPBP4 EDARADD UQCC5 ATP5F1E VPS13C HNRNPA1 CALCOCO2 RPLP2 SNRPB BNIP3L RPL30 CLIC1 C9orf40 RPL35 SF3B4 JPT1 TGOLN2 EPRS1 NUDC BTF3 PRPF38B IFT25 BAZ2A NSD2 MYL6 PSME3 CENPQ EBNA1BP2 SYNRG OSBPL8 KIF23 SKIL PLAA RITA1 LARP1 ACBD3 NBEA UBA52 TAOK3 YWHAH NR2F1 GGCT RPL28 FUS CLIP1 RPA2 STAG2 CNPY3 PPP6C CCNL2 GNL3 AGR2 GSTO1 RPS29 BMS1 CST1 GOLGB1 HNRNPH1 COX5B TES MCM4 SRSF2 EZR NREP GPATCH8 CALM1 CAMTA1 NEIL3 ACBD5 RPF1 BTG1 KXD1 ZKSCAN1 CEP162 LGALS8 STRBP CIB1 GATAD2A CDKN1A PPP2R5C MZT2B USP11 VDAC2 TBL1XR1 ECT2 GMNN MBNL1 ZRANB1 TOMM7 RPS27L NFE2L1 RAN RAC1 NQO1 ERCC6L2 CSF2 CCND1 KDM5B DYNC2I1 GRSF1 ZMYND8 ZNF354A MRPL3 HPRT1 BRK1 PHLDA1 PARPBP SIPA1L1 CCN1 FAM91A1 RHEB PPP4R2 CENPA VKORC1 COXFA4L3 TTC31 CEP290 MDH1 CD81 CHMP1A TMEM97 EIF3A CKAP2L DHX16 IGFBP3 CHCHD2 CNOT6L TIMP3 AKR1A1 EPS8 REXO4 RPL10 UBTF PTPN12 DNAJC13 PRDX1 MICOS10 ETS1 IPO7 DAB2 AP2A2 S100A11 CLINT1 URI1 ZNF462 SEC61G SMARCA5 MIB2 OAZ1 BACE1 KIF4A TPCN1 PBXIP1 MAGED2 WDR83OS TLK2 CKLF LONP1 BCLAF1 ZNF33A EIF1B S100A10 TRIP12 HLA-A ARPC4 CTNNB1 SNRPG ZNF451 TM9SF3 RABGAP1 ANXA5 IQGAP3 CBX3 RAD51AP1 SETD5 BUB1B REEP4 TNKS2 PNN DMTF1 CDC20 ARMCX3 NDUFB3 H1-0 IFIT3 LUZP1 TAF5 NUF2 HYLS1 SLC25A37 PTTG1IP SOD2 TCP11L2 CNTRL RPS12 NUCLEOLIN PNKD DAD1 CCDC137 STIL LAMP1 IGF2R RESF1 RPL22 CAST CDKN3 TSPO HAUS1 TOP1 FOSL1 PRC1 SREBF1 TSC22D4 LCN2 MCUB FOXM1 NCAPH SGO2 AKAP11 H2BC5 TPR PSMD7 TEAD1 PPIH MAD2L2 RABAC1 VIM ELOVL5 TUBB4B NRDC ZNF706 BANF1 ZWINT TFAM RACGAP1 ASPM ATP6V1F BEX3 PKIG MAGT1 RRM2 ADGRG1 FNBP1 MRPS31 CDCA8 MRPS12 POLR3G TSR1 SMC4 KNSTRN MELK IQGAP1 ANXA2 NAP1L4 ZNF146 LSM6 KLRC2 CHD8 CCNB2 MIA3 RUFY2 PPIF SCLT1 PNRC1 STAT6 ABCC3 GRN FNBP4 PSAP DEK UQCC2 COL13A1 SNRPC CTSS C5orf15 PPP2R5E ITGAE EEA1 BCAP29 EXOSC8 SPTLC2 CDK1 MAP1B ZNF37A ASH1L ARHGEF2 SMC1A HJURP UCHL5 TTC1 TXN VPS13A PDCL3 SOCS4 DHX9 SPINT2 HSPA8 ZNHIT6 MIS18A UPF3B ARL6IP1 LSM1 ASAH1 SUV39H2 PBK SLAIN2 MICOS13 SUB1 GAPDH RIF1 UBE2H EMP3 CD82 CCDC66 DUT RPL19 LSM2 RO60 TACSTD2 BRD7 PLAU ZFC3H1 KRT10 PSMB6 APH1A NDUFB7 REEP5 CCNB1 H2AZ1 PLK1 GINM1 HAX1 SNW1 MSL1 CDCA3 KIF3A ATF6 PSMC2 TM4SF1 ARHGEF12 ANXA1 ENO1 ID3 PSME2 SLC2A1 HNRNPM PFDN5 ZNF608 CHAF1A CAPN1 RHOA BCL2L1 CAPRIN2 SSBP2 ATP1A1 LTN1 NARF NOP9 TUBA4A BIRC5 RPP30 IGFBP7 DCBLD2 TK1 TRIM44 TMEM41B HSPB1 LSM4 DDX42 SRP14 ALDOA TAF7 BICC1 RHNO1 PPP1R12A NDUFA3 ANKRD11 POLE3 NBPF1 LEO1 PPIG GAR1 G0S2 GNB2 CDKN2C HIGD1A SF3B1 N4BP2L2 DYNLL2 ANXA11 ARHGEF28 RBM25 RBM23 KATNBL1 APC C19orf33 NUP37 TMEM156 ACTR2 ZNF195 ARHGAP12 WDR1 SRSF11 PRNP CYCS REST CCT5 ANKRD17 LDHA CCDC47 TMEM158 GALNT7 LY6E ORC6 RPL7L1 METTL26 BOD1L1 PGRMC2 MLEC ACBD6 LEPROT TNPO2 CIP2A NASP TMEM106C RPL37A ENOPH1 P4HA1 F2RL1 CAPN2 RPL32 HIF1A CKAP5 CDC42BPA CSE1L CDC42BPB NAPG APLP2 SDC4 BCCIP KDM3A HLA-DMB TASOR2 TSC1 NT5C3B VRK1 EMD TMEM14C KPNB1 SMC3 FNDC3B SPRED1 GPX1 DNM1L DRC9 AAMDC MESD HLA-DRB1 DYNC1LI2 HERPUD1 FXYD5 CFL1 GALNT1 ALDH3A2 GNAS LSM5 MYSM1 YES1 SLK PCMT1 ATP2B1 AFF4 TNFRSF11B REX1BD DDX39B YBX3 MKI67 PHF19 RRM1 PCNT HNRNPA2B1 SRSF4 WDR43 MIMS1 UBR5 LIMCH1 H2AZ2 GMCL1 PCSK1N ZNF106 LGALS3 RHOC SMARCA1 PDLIM1 YME1L1 POLD3 CALM2 ECPAS CPE BBX RNF5 MBP SETD2 CHD9 FBXW11 SNX17 PRDX5 NCAPD3 APRT NEMF RPA3 PPWD1 NDC80 SOS1 NHERF2 YBX1 PIGQ TIPARP TCF19 KIF15 TALDO1 MTR RPL12 SUCO PTTG2 TOMM34 STX5 YEATS4 CENPN TAX1BP3 ATG14 PAPOLA NT5E NCAPD2 HMGN1 CKS2 CDCA5 TNRC6B TNRC6A NTAN1 SLC30A5 SCARB2 TNFRSF10D KCTD20 MPST TXNIP CCDC34 DIAPH3 FAM89B MORF4L1 CCDC85B VPS72 TOPBP1 ZC3H11A KIF18A PTP4A2 HNRNPL FER PLEKHA4 PBRM1 EPC1 TPI1 MAN2B2 TRIR CTNNBL1 LAMP2 ENAH EIF5B LTO1 NUDT1 PTN SIVA1 APOBEC3B KAT6B OSBPL3 SLC38A2 HMGN2 NUDT5 TIA1 ERICH1 CFLAR EIF4B GPSM2 CHD4 NELFCD FIS1 DDX24 JRKL RPS9 YWHAG CALM3 PAK2 DEPDC1 BTG3 DST SRRM2 NFATC2IP OST4 GGH SCCPDH GPI MCM3 PHF6 SYNCRIP CIRSR NCAPG LARS1 PTTG1 NR2F2 MARCKSL1 HLA-DRA MTIF3 RPL9 PRIM2 RFC3 PTRHD1 RANBP1 RPL13A BRD9 MORF4L2 AKR1B1 NOP14 CREBBP FAM162A TSTD2 NUMA1 ODC1 SACK1D TSPYL2 GTSE1 SKIC3 AKAP9 CCNA2 RTL8C CTSC GTF2I IER3 SBDS PRKDC RGS10 NFKBIA GSPT1 FCF1 MTRFR DHFR TIMM10 SAT2 USP53 USP47 ROCK1 TPM3 NECTIN2 GTF2F1 ZNF580 SEC31A RPS10 SOX4 REV1 STMN1 CD163L1 PCMTD2 AKR1B10 ILF2 PDZD11 UBXN4 CCNI CSTB CEP170 DDX39A CDC42SE2 ZRANB2 AK4 MACO1 KMT2A SSRP1 ZWILCH VBP1 SMARCAD1 HAUS8 SERPINE2 AP3B1 KIF22 TAOK1 ZNF292 NUCKS1 FN1 MTHFD2L CHML LSM3 TUBA1A SMG1 CHD1 UBE3A LUC7L SMARCC1 SMC5 E2F7 TACC3 SPAG5 APBB1IP UBE2C CASP4 CLSPN WDHD1 STAT1 MAGOH NARS1 MRPL13 HMGB2 RNASEH2B ACSL4 PHF8 EZH2 EEF1E1 SPART ARHGAP5 RBM26 RSRC2 TUBB H4C3 HNRNPU RPS4X SPC25 FBXO5 DHX40 TFPI ANP32A ZEB1 UBE2K ZBTB4 SNX7

Column: oncotarget-09-23274-s003.xlsx-ii_allcells_precc_clust-gene
Caption: differential gene expression in glucose- versus fructose-cultured ITGA6-expression cells. For full gene list see **Supplementary Figure 5Av**
Genes (1445): ZDHHC17 DDX24 ZNF292 TMEM158 SNRPD2 MCM3 IDH2 NAP1L4 NPEPPS ZNF33A SF3B1 TPX2 PTPRA DNMT1 H4C3 LMNB2 ELOVL5 PAPOLA NCAPD2 VSTM2L ATRX PARK7 NUCKS1 TMOD3 GCC2 LUC7L EHF PXMP2 VIRMA ZFC3H1 CLINT1 MPC2 MIS18A CALCOCO2 PRSS23 PPFIA1 APRT RTF1 JRKL REEP5 PTBP3 TUBA1C KIF18A SPATS2L ALDH3A2 HSD17B11 SMARCC1 SLC2A1 CTCF GTPBP4 ERCC6L2 HLA-C RANBP1 WDR1 CKAP5 ATF4 MORF4L2 IER3 SSBP2 EMP3 DDX42 KCNN4 CUL5 S100A10 MAGED2 CDC5L NUDCD2 ABCF1 MAGI1 TACSTD2 RPF1 MBP HNRNPH3 IGFBP7 RABAC1 EFCAB14 PRXL2A MKI67 TIPARP CD163L1 HLA-DMB MLEC VRK1 RRBP1 SSBP1 SREK1 SNW1 CLPP CFH MSI2 CCDC85B ACOT9 SCARB2 SYNCRIP TMX4 TGS1 ZFR ANKIB1 SS18 NHERF2 TPM4 ANKRD26 NDUFA3 CDV3 TUBB6 MRPS12 HAX1 CDKN3 H2AZ2 RUFY2 DAD1 SCLT1 ZNF354A EPC1 LAS1L KIF20B TNFRSF10D SARAF UBE2T SPART PNRC1 VKORC1 ORC6 CDCA3 UBXN1 MESD ECPAS VAMP8 HSP90AB1 LRP5 COX17 CEP83 TNRC6A ROCK1 HJURP BRWD1 KDM5B EEA1 STRBP ANKRD12 ENOPH1 KIF20A SMG1 CCNB1 STK4 RBBP8 PRR11 TIA1 RBM25 TUBA1A FEN1 RB1CC1 RPS15 RPL30 SMS RPLP2 SKIL KIF22 NUFIP2 CENPM FIS1 SNRPB ARPC5 ARHGAP12 LSM3 PLIN3 CDKN1A PDGFC LARS1 DDX6 YWHAG CAMSAP2 TNPO2 ACIN1 PPP4R2 DHX9 UBXN4 TIMM10 CD44 NIN OIP5 DHRS7 MYL6 SLC30A5 BRD7 SMARCAD1 KLC1 SMAD5 CPSF2 MFSD2B KLRC2 WDR83OS RPS5 ARHGAP29 DCUN1D4 ZKSCAN1 KIF11 PRDX5 SEH1L STX17 KIF2C STAT1 GRSF1 GINM1 LAMP2 DYNC2I2 NEDD4L SKIC3 ING2 NREP RSRC2 CCNY HLA-DPA1 TMEM258 CYB5R1 MICOS13 PLIN2 XBP1 NOP56 PDLIM1 GTSE1 GAR1 SNRPA1 IK C4orf46 NT5C3B NUP37 HAUS1 PDZD11 ITGB1 DNTTIP2 NUDT5 TRIR PGAM1 ZBTB40 FNBP1L ZRANB2 DYNC1LI2 STK17A PRC1 ZWILCH PDCL3 TMEM156 PSRC1 RPL19 RPA3 RTL8A CCDC43 TM2D3 ZNF462 COXFA4L3 SYNE2 HSP90AA1 CDC20 PSMD7 ADGRG1 RPL39 TSPO CCNG2 RTRAF WDR82 BUB3 NUDT1 TAX1BP1 SERPINE2 SPC24 KTN1 LIG1 CCT6A TOMM34 BLOC1S6 ZBTB38 PDCD5 GLA RAD51AP1 DNAJC13 NCAPD3 ARPC5L MAGI3 NDUFA12 DDIT4 GPI C5orf24 NCAPG CSNK1A1 CSTB ANXA1 PDE4D CCDC137 RPL10 MTHFD2L CWF19L2 CMC2 ATP2B1 SLC20A1 MBNL1 POLE3 XRN2 HNRNPR TSPAN6 IL6ST CCNA2 TSC1 SMARCA5 OGT ANP32A FER RHOA TXNDC12 ARID4B PTTG1 EIF4G1 PTTG1IP CHML DDX39B RPS28 TNFRSF12A TMEM160 ITGA2 DST PPP2R2A SGO1 UPP1 ARL2 TIMP3 CAPN2 GOLGA8B NDUFB7 CENPU BMS1 FAABTP MKLN1 PIK3R1 ASPM FAM111B GAPDH GNL2 MZT2A MATR3 CD74 TTC17 SGO2 TAOK3 STIM2 CST2 BDP1 C3 TES KNL1 LSM4 H2AZ1 VIPR1 HMGXB3 OST4 AFF4 MCUB RPS13 SNRPC COX5A PPWD1 GALNT1 SOD2 MYSM1 CCDC50 USP53 TROAP CD81 RBM26 STRN3 GTF2I GMNN DCK PAK2 COX6A1 POLE4 TTC1 ESCO1 SUMO3 TMEM41B CST1 CDKN2C RNF5 UPF3B HINT2 USP11 VEGFA TAX1BP3 HMGN2 GOLIM4 ALDOA CCDC34 NR2F1 N4BP2L2 NVL CTNNBL1 NIPBL CREBBP NQO1 ARHGEF12 EXOSC8 PBXIP1 E2F7 CTSF PPIH FTSJ3 PSIP1 CCDC66 ENAH C8orf33 TSPYL2 IMMT MIB2 SRSF2 CASP4 ENO1 BCAP29 MND1 BTG1 SET AK2 REST KATNBL1 RPSA OSBPL8 MRPL3 GTF2A2 DEPDC1 GNAS HNRNPUL2 CHURC1 MAP4K5 CCNB2 NTAN1 TUT4 AGR2 IPO7 EPRS1 IFT25 PTPRM LDHA HNRNPD SRSF4 FNBP4 VPS13A PSMA4 MAP4K4 PSMA3 ZNHIT6 TRA2A PET100 SLC25A5 CLIC1 BOD1L1 PPP2R5C LUZP1 CHD2 TCHP CDK2 EZH2 HMGB1 IQGAP3 AK4 HERPUD1 LMNB1 AP3B1 HBP1 BRK1 ANKRD10 CHAF1A FXYD5 CARHSP1 CANX SRSF7 ANXA2 JMJD1C HNRNPH1 BCL2L1 BMF CYBC1 SKA2 VIM DYNC2I1 DHX36 LCN2 PPIP5K2 ACSL4 CKAP2 TM9SF3 CHD9 CCDC82 RIF1 LSM2 PPIA PSD3 UPF3A FBL POC1A SOCS4 SRP14 GABARAPL1 C1R BAZ1A PALLD SSR4 HCFC1R1 PCSK1N LONP1 MIA3 UBE2Q1 ACBD5 CTNNAL1 KCTD3 PSME3 DNAJC9 RITA1 DKC1 GNB1 YME1L1 PDCD4 TRIP12 LY6E LIMCH1 HMGB2 SUB1 NFE2L1 ARHGEF28 PFDN6 HAUS8 NRP1 GOLGA4 DNAJC7 USP34 SBDS ARPC1B CDCP1 FAM162A C1S ATP5MC1 KMT2E CIRSR EDARADD BAG6 RPS29 NEIL3 PPIF SUPT16H HLA-DQB1 CDK1 SH3GLB1 CENPE RPLP1 MAGOH U2AF1 SHCBP1 CNTRL AKR1A1 HLA-DRA ATAD5 HLA-E TMEM205 LTO1 SEC61G TLK2 MXI1 H2BC5 TMEM97 OSBPL9 NNMT H2AC6 BARD1 MTRFR TIMM23 UQCRH CSDE1 PPP6C POLR2K CYC1 CCDC18 SMC3 ZNF580 YPEL5 TOP1 IGIP SCD ABCC3 RPS4X HMGN1 RAD21 SPINT2 CHMP1B IQGAP1 RBM23 E2F3 ARHGDIB SRRM2 DLGAP5 ASAH1 EIF3K PSAP CKAP2L KDELR2 AASDHPPT ARMC9 PLEKHA4 ATP5F1E LSM1 USP47 TOMM7 AKAP9 EMD CDC6 BNIP3L MACF1 MZT2B CLPTM1L MAGT1 CENPF YES1 CCDC107 F2RL1 KDM3A SKA3 ARLN VBP1 LAMB2 CLSPN PNN PTCD3 DBF4 USO1 BAZ2B SACK1D DUT CEP350 ZNF146 MRPS10 EEF1A1 ATM CITED2 CAPG IFIT3 UBTF PAXBP1 HNRNPA1 TFPI2 CALM2 RPL22 BACE1 RPL13A YWHAH EPB41L2 ASH1L ELK3 SEC63 SGCB YEATS4 ST3GAL5 ZNF217 RPP30 TPM3 RPA2 AR RO60 TSTD2 PSMC2 SQSTM1 IGF2R AKAP11 HNRNPL E2F1 SVIL CKS2 ZNFX1 TMEM14C RGS10 BTG3 TM4SF1 TRIP11 COX6C RPS27L PLOD1 TPGS2 DDHD1 DNAJB9 SNX17 SLC16A3 UCHL5 TK1 SLC25A24 ROCK2 S100A11 TPR ZNF251 MYEOV PLK1 CNPY3 STIL WASHC2C PGRMC2 C12orf75 GMCL1 CTSS CEP170 HSPB1 SAA2 VPS72 ISG15 SLBP FAM89B GNL3 NARS1 PPP4C FAU CSF2 MACO1 UBE2H MAD2L2 PHF19 GOLGA3 ATF6 ZNF106 EVI5 PHF3 NT5E PARPBP CDCA4 RRM2 CXCL11 HPCAL1 RPS10 PGK1 ACTR2 XRCC6 PCYOX1 NFATC2IP SOX4 GNB2 TEAD1 URI1 NELFCD CENPI ARHGAP5 SUPT6H C9orf40 EP300 STOML2 NUF2 G0S2 TNFAIP2 ANLN CTSC JAK1 KIF4A GATAD2A RPS9 BRD4 CCN1 TAPBP WDHD1 TCP11L2 SYNJ2 COPS3 RPL12 DRC9 TOP2A CAVIN1 CERT1 FNDC3B RBM5 CTDSPL2 FN1 SETD5 APEX1 SLTM TMA7 PLAA PCLAF FAM111A ZMYND8 MAD2L1 LGALS1 CCDC47 CALM3 CCNI PRRC2C NDC80 CHMP1A HUWE1 CLTB SNRPD1 MTDH NBPF1 SPAG5 KCTD20 UCHL3 ERH LGALS3 RAN NAPG PFN1 SETX DYNLL1 DAB2 SPRED1 POLK GPBP1L1 DEK RPL37A LGALS8 USP16 SLAIN2 SUV39H2 CYCS RPS12 CCND1 EBP SSRP1 CBX3 COX5B ABHD17B TTK APC TNFRSF11B MORF4L1 TAOK1 HSPH1 SF3B6 STX4 FBXO5 MPST GSPT1 RHEB ADD3 PNKD EIF1B PPP4R3A UQCC2 GNG5 PTOV1 KAT6B MZT1 LEPROT EIF4B HMGB3 SFN ARFIP1 DPY30 STX5 UBB TUBB GAS2L3 PBRM1 BANF1 CEP135 MCM4 PHLDA1 GALNT7 OS9 PLAU ODF2L ELOC ANXA5 ZZZ3 CPAP CDC42BPB CHD4 CCNL2 EIF4G3 GRN TCEAL4 KIFC1 ASXL1 BTF3 CAPN1 PDIA3 ANKRD17 LARP1 HNRNPM GNL1 SRPRA PPP1R12A TRAPPC1 CDC45 PRNP HTRA1 HIF1A DNAJC10 YY1 STMN1 EPS8 KMT5B AGL GOLM1 TXNRD1 TIMCC SYNRG CKLF ZC3H14 KIF15 KNSTRN SMARCA1 TAF8 LMO7 DUSP4 PPP1CA UQCRQ NEMF LTN1 SLC38A2 SREBF1 PBK SRSF11 CDCA5 SLC75A1 WAPL BRD9 PSME2 PTP4A2 SINHCAF BTBD10 FTH1 SWAP70 TMEM131 TXNIP H1-0 S100A4 BTN3A2 PTMS RPS21 RPL32 ZNF195 PTPN11 RPL9 EIF5B CDC42SE2 CENPN YIF1A ITGA1 HINT1 LAMP1 SIVA1 ZNF706 HNRNPU REV1 RBM6 CST3 SDC4 ZNF451 NEK2 CEP162 PODXL DSN1 ANP32E MAP1B AP2A2 TXN2 CAMTA1 MSL1 RFC4 AP5M1 GIGYF1 SLC25A37 DNAJA1 ACBD3 UBE2D2 CCAR1 NIT2 STAT6 ELK4 CAST TMED4 BBX APH1A NUDT14 NR2F2 KPNA4 NFKBIA NAMPT CTNNB1 EIF6 SMC2 ANKRD11 PCNT CDC25C RACGAP1 ARGLU1 SERBP1 FOSL1 TGOLN2 TIMELESS SH3BGRL3 CHMP2A HP1BP3 FCF1 ILF2 BOLA3 ATP5MK SMC4 SERPINA1 ITGA6 EXOC5 RTL8C GDI2 NCAPH ANGPTL4 RPL27 HTATSF1 PFDN5 REEP3 TASOR2 CIB1 COX6B1 AKAP13 NONO CHD1 ANP32B HIGD1A HMGA1 NRDC RPL38 PPP2R5E NUCLEOLIN DDX39A TBL1XR1 COL13A1 PTRHD1 DCTD FOXM1 RABGAP1 PRIM2 MAD2L1BP APP DDX3X MEF2A YBX1 CDK12 DCBLD2 PTPN12 RPA1 BEX3 UBR5 PTTG2 ATXN7L3B MIMS1 MTIF3 TPCN1 EID1 AURKA PHIP CALD1 IFITM3 SOS1 NKAPD1 COPB1 SAP30 SF3B4 EXOSC9 CBX5 EEF1E1 CENPQ SMC5 SPEN BIRC5 ZC3H13 SLC5A3 MTR CTSD NUDT15 PEG10 ZNF638 UBA52 BCLAF1 TAGLN2 RPL7L1 WBP11 ZRANB1 MIS18BP1 RRM1 UQCC5 SPDL1 DPH3 TMPO NKTR IGFBP3 FANCI FBXO43 CCDC88A SNRPE UBE3A JPT1 TXN TAF5 EFNA5 CD82 BOD1 SSB GOLGB1 PLP2 PRDM2 REX1BD REXO4 AKR1B1 TSC22D4 LAGE3 DHFR C19orf33 PSME1 CTTNBP2NL LRRC75A P4HA1 RPS2 HPRT1 ARPC4 SEC31A ODC1 PPIG PCNA G3BP2 KPNA2 ATAD2 BAZ1B PCMT1 ELOVL6 CHD8 HECTD1 HDGF LRR1 DIAPH3 ASF1B LUC7L3 BUB1 COX8A ZPR1 TMEM106C PRDX1 CGAS RHOC SNX7 PHF8 TMEM256 JMY NCOA3 ELF2 KIF23 MAP4 POLD3 NUDT9 CACYBP RIOK3 CST4 DMTF1 CFL1 TMF1 VPS13C TRIM44 NCAPG2 MFSD6 SECISBP2L EIF2S1 ATP6V1F ZBTB4 RESF1 SCCPDH AAMDC UBE2K CPE PCMTD2 SUCO HNRNPA2B1 RPL35 EIF3A PGPEP1 TFDP1 TAF7 SOD3 DHX38 FEZ2 TPRKB YBX3 RHNO1 H3-3B GDF15 BIRC3 TUBA4A HMGN3 TFAM LSM5 NARF TM7SF2 RAC1 TMEM138 CIAO2A FNBP1 BRD8 SLC17A5 MIER1 APOBEC3B CEP290 AURKAIP1 ZWINT ARHGEF2 REEP4 CFLAR MTHFD1 AKR1C3 GSTP1 BICC1 OSBPL3 SETD2 EBNA1BP2 HDLBP ATP5MJ AKAP8L DDX27 PIMREG MCM7 ARL6IP1 ZNF608 ATXN2 KXD1 KIF5B CEP95 TSR1 PKIG RFC5 TFPI HLA-A FAM107B MDH1 OPA1 CSGALNACT2 XPC BPTF KMT2A SPC25 UBE2L6 PABPC1 AP2S1 USP1 NECTIN2 SNRPG FAM91A1 DNAJC25 PRPF3 BNIP3 GPATCH8 PSMC3 TOPBP1 LAPTM4A HELLS PKM BCCIP IKBIP S100A6 GTF2F1 SAT2 ATP6V0E1 PTGS2 CLCN3 RASD1 TNKS2 MT2A ZEB1 BRMS1 RPL39L RAI14 NDRG1 EZR CHCHD2 SAA1 MICOS10 RBBP7 BAZ2A SKA1 NDUFB3 GPN3 TMEM263 CAV1 LGALS3BP PSMB1 ATP1A1 PRPF38B CAVIN3 LSM6 HYLS1 TCERG1 CLDND1 ZNF37A TUBA1B PLOD2 RNASEH2B CEP57 SFPQ MRPL13 SPTLC2 CENPK ATG14 TYMS CREBRF HSPA8 BABAM1 DTYMK MELK TTC3 CEP55 GSTO1 ACTL6A SLC25A6 ZC3H11A HAT1 CLIP1 PRKDC TALDO1 TLN1 UBE2C NDUFA13 STAG2 PRP4K VDAC2 PCM1 LRRFIP1 TCF19 CENPA TACC3 RPL36AL SUZ12 LEO1 C6orf47 MAN2B2 RPL28 SMC1A AURKB MRPL28 DYNLL2 CIP2A PABPN1 NUDC EIF4EBP1 HEXB TUBB4B PSMC4 OAZ1 MARF1 CDCA8 RUFY1 PSMC3IP NBEA DNM1L PHF6 KRT10 RPS24 MARCKSL1 DHX40 ESCO2 MRPS31 PTPN1 DHPS PHAX RNASEH2A CCDC124 GGH SLK TIMP1 CNOT6L CCT5 RECQL HLA-DRB1 NOP14 METTL26 GGCT SMARCA4 ADGRF5 NSD2 RPL8 PTN GADD45GIP1 ARMCX3 PSMB6 SIPA1L1 ERICH1 CDKN2D CHIC2 ACBD6 CAPRIN2 MARCKS PLAC8 HNRNPAB PPP1R18 ODR4 GPX1 KMT2C BUB1B PKN2 APLP2 TEX30 PSMA7 BLTP1 DHX16 USP8 SLC12A2 CALM1 ATP5F1B ETS1 ID3 RPS16 RFC3 TNRC6B FBXW11 LBR APBB1IP CENPW MRPL51 BCAP31 SUPT5H PNISR NUSAP1 NASP NUMA1 UACA TPI1 GPSM2 TMEM63A FUS MRPL41 WDR43 EIF3M CDC42BPA C5orf15 ITGAE FTL ITGB3BP KIF3A MIF ECT2 LRPAP1 SMARCD2 VPS29 KPNB1 H2AX BLOC1S5 ICAM1 HSPA5 SCPEP1 SUMO2 CSE1L
